Source: Rummagene, which extracts columns of genes from supplementary tables. Genes are given as human symbols even where the study used another organism, and not in the table's order.

Genes (18): PRM1 GTSF1L UNC119 SCP2D1 ITPA YWHAZ TOE1 THSD4 CCDC181 SV2C MCOLN2 CXCR4 CHMP5 DNAJB12 MMP2 FABP1 SLC16A7 NR2E3
Column: srep42392.nxml--Gene_ID
Caption: (Supplemental Table S1). The transcripts PRM1, CHMP5 and YWHAZ were among the most abundant (**Table 1**)  The highly abundant (Top 20) spermatozoal transcripts identified based on the TPM (average of all the bulls in both the RNA-seq platforms) and unique gene reads (UGR)PRM1YWHAZFABP1SCP2D1THSD4CHMP5NR2E3SV2CMGC137055GTSF1LTOE1SLC16A7MCOLN2UNC119CXCR4PAG5MMP2ITPACCDC181DNAJB12

Genes (108): ENO1 HSPA9 ACSS1 LETM1 ZAN LAMP1 COX4I1 COX7A2 ENO3 RAB2A BSG CS SLC25A4 EGFR OGDH SPACA3 SPESP1 IZUMO1 ATP5F1A AK1 LTF TXNRD1 GAPDHS FH CABYR COX5A CCL2 IQCN ROPN1 IQCF1 EZR ATP1A4 VCP ODAD3 PEBP1 LRRC23 VAMP3 AKAP4 TMEM190 NUCB1 GSN PITRM1 ARMC1 HSPD1 BSPH1 IZUMO4 ATP5F1B DLD ACTL7A PPP1CC PROCA1 ETFDH CD46 LDHA ADAM32 WFDC2 CPQ CTSF SPATA18 PGAM2 PRDX5 YWHAZ HADHA AKAP3 SLC2A3 PPA2 DNALI1 LAP3 TIMP2 MFGE8 CCDC63 ATP5PF ACE RGS22 CLU SPACA1 SPA17 SUCLG2 TCN2 PEBP4 PRKAR2A ACRBP ABHD10 SPATC1L TPPP2 OAT TMCO2 ECHS1 CYB5R1 PRKACA EQTN TEX101 SUCLG1 PSAP CCT5 CIMIP4 ETFA ACAT1 DYNLL2 CRISP3 ODF2 HK1 ACSL6 HSPA1L SPAM1 ACO2 APOO SPINK6
Column: srep42392-s2.xls-Supplementary_data_set_1C-Unnamed_1
Caption: Supplementary Dataset 1

Paper: PMC5343582
